Paper: PMC11415683
Gene lists read by software from the paper's tables and supplementary files (Rummagene). Names were converted to human gene symbols, whatever the organism studied; row order is not kept.

Column: mmc1.pdf-0-1_00
Genes (40): AADAC, AGT, APCS, AURKB, CLEC14A, CSPG4, CYP2D6, DLGAP5, EDNRA, EPHA3, FCN2, FOXS1, GTSE1, HJURP, HSD11B1, ID4, IGFBP1, KIF15, MKI67, MMRN2, MND1, MXRA8, NCR1, NGF, NPR1, OIT3, PKMYT1, PRAP1, PTPRB, RAMP3, RASL12, SERPIND1, SOD3, SOX18, SPC25, TEK, UBE2C, UGT1A1, UGT1A4, VWF

Column: mmc2.pdf-0-CRIP1
Genes (7): CPNE3, HMGA1, LGALS2, LSP1, PPA1, RPL36A, TXN
